Paper: PMC4111245
Gene lists read by software from the paper's tables and supplementary files (Rummagene). Names were converted to human gene symbols, whatever the organism studied; row order is not kept.

Column: v1.xml-Table_2-Gene
Genes (6): ICAM1, CXCL1, CXCL6, SELE, CCL2, IL6

Column: v1.xml-Table_3-Gene_name
Genes (6): CCL2, CXCL6, IL6, VCAM1, CXCL1, ICAM1
